Paper: PMC11114232
Gene lists read by software from the paper's tables and supplementary files (Rummagene). Names were converted to human gene symbols, whatever the organism studied; row order is not kept.

Column: sciadv.adk8908_sm.pdf-0-Protein
Genes (38): ADNP, BANF1, BSG, CBX1, CBX3, CHD1L, DBT, H2AX, H2AZ2, H2BC13, H2BC21, H3C15, H4C1, HLTF, IMPDH1, LOC102724594, MACROH2A1, MAGOH, MDC1, MIS12, MRE11, NSL1, PARP2, PIN4, PLEKHG3, PMF1, PNN, RPA1, RPA2, RPA3, RPL19, RPS27, SSRP1, SUPT16H, TRIM28, TUBB6, YWHAB, ZNF595
